Gene lists read by software from the paper's tables and supplementary files (Rummagene). Names were converted to human gene symbols, whatever the organism studied; row order is not kept.

Genes (9): DLK1, CD14, ADRB3, CD36, FCGR3B, FABP4, CXCR2, DEFA3, COL1A2
Column: Datasheet1.docx-4-EAT_Marker

Genes (10): CD14, ADRB3, COL1A2, CD68, FCGR3B, CD36, FABP4, CXCR2, DLK1, DEFA3
Column: Datasheet1.docx-5-EAT_Marker

Paper: PMC13590784
